Paper: PMC6075738 (part 8 of 18)
Gene lists read by software from the paper's tables and supplementary files (Rummagene). Names were converted to human gene symbols, whatever the organism studied; row order is not kept.

Column: NIHMS977848-supplement-6.xlsx-PureEmbryonal_to_NonSemOREmbry-Unnamed_1
Caption: we defined a ranked series of miRNAs that distinguish seminoma, EC, and other NSGCTs (**Table S5**)
Genes (1971): A4GALT AACS AARS2 AARSD1 AASS AATF ABCB8 ABCF2 ABCG2 ABHD12 ABHD12B ABT1 ACBD7 ACER2 ACHE ACO2 ACOT13 ACOT4 ACOT7 ACOT8 ACOXL ACP3 ACSBG2 ACSL3 ACSL6 ACTL8 ACTR3B ACTR5 ACTR6 ADAD2 ADAT3 ADD2 ADGRG2 ADGRG5 ADIPOR1 ADORA2A ADORA2B ADRA2C ADRM1 ADSL ADTRP AEN AFG1L AFG3L2 AGFG1 AGL AGTRAP AHCYL2 AHSA1 AIFM2 AIMP1 AIRE AKAP1 AKIRIN1 ALDOA ALDOC ALG3 ALG6 ALKBH1 ALOX12 ALPG ALPL ALPP ALYREF AMD1 AMZ1 ANAPC10 ANK1 ANKRD2 ANKRD24 ANKRD35 ANKRD39 ANKRD55 AP1S1 AP2B1 AP2M1 APOBEC3D APOBEC3F APOBEC3G APOBEC3H APOO AQP9 ARF3 ARF6 ARFGEF1 ARG2 ARGFX ARHGAP33 ARHGAP8 ARHGDIG ARHGEF16 ARMC10 ARMC6 ARPC1B ARPC3 ARRB1 ARRDC2 ARSL ARX ASH2L ASIC3 ASNS ASPHD1 ASPHD2 ASRGL1 ATAD3A ATAD3B ATAD3C ATG3 ATG5 ATG9B ATIC ATOSB ATP12A ATP1A3 ATP1B3 ATP23 ATP2A3 ATP5F1B ATP5F1C ATP5MC1 ATP5MC3 ATP5MF ATP5MJ ATP5PD ATP6V0A4 ATP6V0B ATP6V0E1 ATP6V1G1 ATP8B2 ATXN7L1 AUH AUNIP AURKAIP1 AVP B3GNT4 B3GNT7 B4GALNT2 BAK1 BARX1 BATF3 BAX BBC3 BCAT1 BCL2A1 BCL2L13 BCL7B BDNF BEND3 BEND4 BFAR BFSP2 BHLHE23 BHMT BHMT2 BIK BIN2 BLMH BNIP1 BNIP3 BOLA2 BOLA3 BOP1 BRAP BRCA1 BRDT BRI3BP BRIX1 BRMS1 BRWD3 BSG BSND BTBD18 BTF3L4 BTLA BUD23 C10orf95 C12orf56 C12orf60 C17orf58 C18orf21 C1QBP C1orf122 C2CD4C C2CD5 C5orf47 C5orf58 C6orf136 C7orf57 C8orf76 C9orf40 C9orf43 C9orf85 CAAP1 CABYR CACNA1B CACYBP CALR3 CAMKV CAMP CAP1 CAPG CARD11 CARMIL2 CARS1 CASQ1 CATSPER3 CATSPERG CATSPERT CATSPERZ CBFA2T2 CBR3 CBS CC2D2B CCDC117 CCDC124 CCDC137 CCDC172 CCDC59 CCDC62 CCDC63 CCDC86 CCDC9 CCL24 CCL26 CCL8 CCM2 CCNA1 CCNB1 CCNC CCND3 CCNE1 CCNP CCNQ CCPG1 CCR8 CCT3 CCT4 CCT5 CCT6A CCT7 CCT8 CD1D CD300LB CD320 CD52 CD53 CD55 CD70 CD9 CDA CDC123 CDC16 CDC20 CDC25A CDC42EP4 CDC6 CDCA7L CDHR1 CDK5 CDK7 CDKL4 CDT1 CDV3 CDX1 CEACAM1 CEBPZ CENATAC CENPA CENPH CENPP CENPW CERT1 CETN3 CFAP251 CFAP95 CGAS CHAC1 CHCHD2 CHCHD3 CHCHD4 CHEK2 CHI3L2 CHPT1 CHRM5 CHRNA3 CHRNA5 CHRNB3 CHRNB4 CHRNE CHST12 CHST4 CHST7 CHST8 CIAO2A CIAO2B CINP CISD1 CKMT1A CKMT1B CKS1B CKS2 CLC CLCN1 CLEC12B CLEC2L CLEC4G CLEC7A CLEC9A CLN6 CLPB CLPP CLPX CMSS1 CNIH4 CNMD CNOT11 CNR2 COA6 COA7 COASY COL20A1 COMMD4 COMTD1 COPS3 COPS5 COQ10B CORO1A COX4I1 COX5A COX5B COX6A1 COX6B1 COX6C COX7A1 COX7A2 COX7B COX7C COX8C COXFA4 CPLX1 CPNE7 CPNE9 CPSF4 CR1L CREBL2 CRHR1 CRIP1 CRYBA4 CRYBB1 CRYGB CSE1L CSF2RA CSH1 CSH2 CSTF2 CTDP1 CTH CTPS1 CTRL CTSL CUL1 CUTC CYCS CYP2B6 CYP2S1 CYRIB DAGLB DAP3 DAZAP1 DBF4 DCAF12L1 DCAF4 DCAF4L2 DCPH1 DCTN5 DCUN1D5 DCXR DDIT3 DDOST DDT DDTL DDX10 DDX25 DDX28 DDX31 DDX39A DDX4 DDX41 DDX43 DDX54 DDX55 DDX56 DENND3 DENR DEPTOR DESI1 DFFA DGKZ DHODH DHX34 DHX37 DIAPH2 DIMT1 DKC1 DLAT DLG3 DLGAP3 DLGAP5 DLL3 DMRTB1 DNAAF11 DNAJA2 DNAJA3 DNAJA4 DNAJB6 DNAJC11 DNAJC15 DNAJC19 DNAJC2 DNAJC25 DNAJC5G DNAJC7 DND1 DNMT3B DNMT3L DNTT DNTTIP2 DOC2A DOCK6 DPEP3 DPF1 DPH2 DPH6 DPPA2 DPPA3 DPPA4 DPPA5 DPY30 DRAXIN DRG1 DSCC1 DTD1 DUS1L DUS2 DUS3L DUSP16 DUSP5 DYSF E4F1 EBNA1BP2 EBPL ECE2 ECPAS EEF1E1 EFCAB10 EFR3B EFTUD2 EGR4 EHD4 EID3 EIF2B3 EIF2S2 EIF3B EIF3C EIF3D EIF3G EIF3I EIF3J EIF3K EIF3M EIF4A1 EIF4A3 EIF5A EIF5AL1 EIF5B EIF6 ELAC2 ELOA ELOC ELOVL3 EMC6 EMC7 EMG1 EML2 EN1 ENO1 ENPP1 ENY2 EPHA8 EPHB4 EPHX3 EPPK1 EPRS1 ERCC6L ERICH5 ERRFI1 ESCO1 ESRP1 ESRRA ESRRB ESX1 ETF1 ETV4 EVPLL EXD1 EXO1 EXOSC1 EXOSC4 EXOSC5 EXOSC8 EXOSC9 F11R F12 F2RL1 FABP5 FADS3 FAF1 FAHD2A FAM131B FAM133A FAM151A FAM162B FAM222B FAM228A FAM53A FAM9C FARSB FASTKD1 FASTKD4 FAU FBL FBLL1 FBP1 FBXL16 FBXL20 FBXO25 FBXO36 FBXO7 FCER2 FCGBP FCHO1 FDXR FGD4 FGF19 FGF4 FGFR4 FIBCD1 FKBP11 FKBP4 FKBP6 FLAD1 FLVCR1 FNDC11 FOSL1 FOXB2 FOXD3 FOXE3 FOXH1 FOXI3 FOXR1 FPR2 FRAT1 FRAT2 FTHL17 FUNDC1 FXN FXR1 FXYD4 FXYD5 G3BP1 G6PC3 GABARAPL1 GABRB3 GABRQ GAD2 GADD45GIP1 GAL GALNT6 GALR2 GAPDH GAR1 GARIN1B GARIN5A GAS7 GBX2 GCAT GCGR GCH1 GCM1 GCNA GCNT2 GDF3 GDPD2 GEMIN6 GFPT1 GFRA3 GH1 GHITM GID4 GINS3 GIP GJA10 GJB7 GK GK3 GLA GLB1L3 GLDC GLMN GLRX3 GLS2 GLUD1 GNL2 GNL3 GNLY GNPTAB GOT1 GP5 GPATCH4 GPBP1L1 GPI GPM6B GPN3 GPR160 GPR19 GPR3 GPRC5A GPRC6A GPX1 GPX2 GRAMD1A GRB7 GRIP2 GRK3 GRK6 GRM4 GRPEL1 GRPEL2 GRSF1 GSG1 GSPT1 GSTO1 GSTO2 GTF3C1 GTPBP10 GTPBP3 GTPBP8 GTSF1 GUCA1A GZMB H2AC16 H2AC17 H2BC11 H2BC12 H2BC18 H3C4 H3C8 H4C8 HAP1 HAT1 HAUS1 HAUS8 HBA2 HCAR1 HCCS HCN2 HDGFL1 HDHD5 HEATR1 HELLS HENMT1 HERC5 HES2 HESX1 HEXB HEXIM2 HGH1 HHLA1 HK1 HMGA1 HMGB3 HMOX2 HMX1 HNRNPAB HOMER2 HORMAD1 HOXA1 HOXB1 HPDL HPRT1 HRK HROB HSBP1L1 HSF5 HSPA14 HSPA4 HSPA9 HSPD1 HSPE1 HTR1D HTR3A HUS1 HUS1B HYAL4 HYKK HYLS1 HYOU1 HYPK ICMT ICOSLG IDH3A IER2 IFI30 IFITM1 IFITM3 IFRD1 IL12B IL13RA2 IL15 IL23A IL32 IL6 IL6R ILRUN IMP3 IMP4 IMPA1 IMPA2 INA ING2 INPP5D INTS8 IQGAP2 IQSEC2 IRX4 ISCA1 ISM2 ISOC2 ITGAX ITM2B IZUMO2 JADE2 JARID2 JPT1 KARS1 KASH5 KAT7 KATNB1 KBTBD8 KCNA7 KCNC4 KCNG2 KCNG3 KCNK13 KCNK4 KCTD2 KDM2B KDM4C KDM4E KDM7A KGD4 KHDC1L KHDC3L KHSRP KIAA2013 KIF17 KLF16 KLF17 KLF4 KLHL17 KLHL18 KLHL35 KLK13 KLK2 KLK8 KLRG2 KNG1 KPNA2 KPNB1 KRT18 KTI12 L1TD1 LAGE3 LARGE2 LARP1 LARP1B LARS1 LAS1L LCK LCMT1 LCP1 LDHA LDHB LDHD LDLRAP1 LEMD2 LHFPL4 LHX3 LIAS LIG3 LILRA3 LILRA5 LILRB2 LILRB3 LILRB4 LIM2 LIMK2 LIN28B LMAN2 LMBR1L LMNB1 LOXHD1 LPCAT1 LPCAT4 LRP4 LRPPRC LRR1 LRRC34 LRRC47 LRRC56 LRRC59 LRRC69 LRRIQ4 LRWD1 LSM1 LSM12 LSMEM2 LTV1 LURAP1 LUZP4 LVRN LY6K LYAR LYN LYPD5 M1AP MAD2L2 MAFA MAFG MAGEB1 MAGEB2 MAGOH MAGOHB MAK16 MALSU1 MAN1C1 MANEAL MAP3K15 MAP4K1 MAPKAP1 MATK MBD3L2 MBD3L5 MBOAT1 MCL1 MCM4 MCM5 MCM7 MCRIP2 MCUB MCUR1 MDH2 MECR MED15 MED9 MEFV MEIOB MELTF MEPCE METTL1 MFSD2A MFSD2B MICB MIER2 MIF MIIP MIX23 MKRN1 MLKL MLN MLNR MLX MMP24 MMP25 MNAT1 MNMIP1 MOG MOSPD1 MPHOSPH10 MPI MPP2 MPV17L2 MRM1 MRM3 MRPL1 MRPL10 MRPL12 MRPL13 MRPL15 MRPL16 MRPL17 MRPL18 MRPL20 MRPL21 MRPL23 MRPL27 MRPL32 MRPL34 MRPL36 MRPL37 MRPL38 MRPL39 MRPL4 MRPL41 MRPL42 MRPL46 MRPL47 MRPL48 MRPL57 MRPL58 MRPS11 MRPS12 MRPS15 MRPS17 MRPS18C MRPS2 MRPS23 MRPS24 MRPS30 MRPS31 MRPS33 MRPS34 MRPS5 MRPS7 MRS2 MRTO4 MSH2 MSH6 MSTO1 MT1A MT1E MT1F MT1G MT1H MT1M MT1X MT2A MTA3 MTERF3 MTFP1 MTFR1 MTFR2 MTHFD1 MTHFD1L MTHFD2 MTIF2 MTM1 MTOR MUC4 MX1 MYBBP1A MYBL2 MYCBP MYCN MYG1 MYH13 MYH7B MYO1G N4BP3 NAA11 NACAD NACC1 NADK NAMPT NANOG NANS NARS1 NASP NAT10 NAT16 NATD1 NCBP2 NCEH1 NCLN NDUFA12 NDUFA13 NDUFA2 NDUFA6 NDUFA7 NDUFA8 NDUFAB1 NDUFAF4 NDUFAF6 NDUFAF7 NDUFB10 NDUFB2 NDUFB7 NDUFB8 NDUFB9 NDUFS5 NDUFS6 NDUFS7 NDUFV2 NEFH NF2 NFATC2IP NFE2 NFE2L3 NFKB2 NFKBIB NGB NGEF NHP2 NIFK NINJ2 NIP7 NIPA2 NIT2 NKAP NKG7 NLE1 NLRP10 NLRP11 NLRP12 NLRP2 NLRP4 NLRP7 NME1 NME2 NMI NMRK2 NOB1 NOBOX NOC2L NOC4L NOCT NODAL NOL10 NOL7 NOL8 NOLC1 NOM1 NOP10 NOP14 NOP16 NOP2 NOP56 NOP58 NOPCHAP1 NOS1 NPAS1 NPC1 NPM1 NPTX2 NR2C1 NR5A1 NR5A2 NRBF2 NRDC NRIP3 NRN1L NRROS NSD1 NSDHL NSMAF NSUN2 NSUN4 NSUN5 NT5C NTMT1 NTPCR NUCLEOLIN NUDC NUDCD1 NUDT1 NUDT15 NUDT5 NUFIP1 NUP155 NUP205 NUP35 NUP37 NUP54 NUP85 NUP88 NUS1 NUTM1 NUTM2F NUTM2G NVL NYX OAT OAZ3 OBP2B OGDHL OIP5 OLAH OMA1 OOEP OR1E1 OR2B6 OR3A3 ORAI1 ORC1 OSTF1 OTOA OTUD1 OTUD6A OVCA2 OXNAD1 OXT PA2G4 PABPC1L2A PABPC1L2B PAGE2B PAK1IP1 PALB2 PAM16 PAPOLB PARK7 PARN PARP1 PARS2 PBDC1 PBX4 PCBP1 PCDHA13 PCED1B PCGF6 PCMT1 PCNA PCSK1 PCSK5 PDCD2L PDCL PDCL2 PDCL3 PDE1B PDE6G PDGFA PDHA1 PDIA4 PDPN PDSS1 PELP1 PES1 PFAS PFDN2 PFDN4 PFDN6 PFKP PFN1 PGAM1 PGAM4 PGAP6 PGD PGK1 PGM2 PGP PHAX PHB1 PHB2 PHC1 PHF5A PHKA1 PHLDA2 PHLDA3 PHOSPHO1 PHTF2 PIAS2 PIF1 PIGL PIK3AP1 PIK3CD PIM1 PIM2 PINK1 PINX1 PIP4K2A PIPOX PITHD1 PITPNB PITPNC1 PITPNM2 PIWIL1 PIWIL3 PKD1L1 PKD1L2 PKMYT1 PLA2G10 PLA2G4F PLAA PLAAT3 PLAC8L1 PLAU PLBD1 PLEKHA8 PLEKHB2 PLIN2 PLK3 PLK5 PLLP PMAIP1 PNKD PNLDC1 PNMA5 PNO1 PNP PNPLA5 POC5 POLE2 POLM POLR1C POLR1G POLR2F POLR2H POLR2I POLR3C POLR3G POLR3K POLRMT POMC POMP POP7 POR POU3F1 POU5F1 POU5F1B PPA1 PPAN PPARGC1B PPCDC PPIA PPIAL4C PPIAL4G PPIF PPIH PPM1G PPM1N PPP1CC PPP1R14A PPP1R16B PPP1R2C PPP1R8 PPRC1 PQBP1 PRAMEF1 PRAMEF11 PRAMEF12 PRAMEF2 PRAMEF20 PRAMEF4 PRAMEF6 PRAMEF8 PRB3 PRDM13 PRDM14 PRDM7 PRDM9 PRDX1 PREB PRELID1 PRF1 PRIM1 PRKACG PRKCG PRMT2IP PROCR PRODH PRPS1 PRPS2 PRPSAP1 PRR13 PRR19 PRR23A PRR23B PRR35 PRR5-ARHGAP8 PRSS21 PRSS41 PRUNE2 PSAT1 PSEN2 PSMA1 PSMA2 PSMA3 PSMA4 PSMA5 PSMB1 PSMB2 PSMB3 PSMB4 PSMB6 PSMB7 PSMC1 PSMC2 PSMC4 PSMC5 PSMD1 PSMD10 PSMD11 PSMD12 PSMD3 PSMD8 PSME4 PSMG1 PSMG2 PSMG3 PSMG4 PSORS1C2 PSRC1 PSTK PTCD2 PTCH2 PTCRA PTDSS2 PTGES2 PTGES3 PTMA PTPN12 PTPN2 PTPRN PTPRR PTRH2 PTS PTTG1 PUM3 PUS1 PUSL1 PWP2 PWWP2A PYGB PYGL PYM1 PYY QRICH2 RAB15 RAB19 RAB3B RAB6A RAB7A RABGGTB RACK1 RAD21L1 RAD51 RAD54L RAN RANBP1 RANGAP1 RANGRF RAP1GAP2 RARS1 RASD1 RASGEF1A RASGRF2 RASGRP2 RASGRP4 RASL10A RASL11A RBFA RBM15 RBM28 RBM38 RBM8A RBMXL2 RBPJ RBPMS RBPMS2 RCC1 RCC2 RCL1 REEP4 RELL2 RENBP RESF1 REXO2 REXO4 RFC2 RFPL4A RFWD3 RGCC RGS10 RHEBL1 RHOXF1 RIDA RINT1 RIOK2 RIOX1 RMND1 RMND5B RNASE10 RNASEH1 RND2 RNF113A RNF114 RNF125 RNF126 RNF138 RNF17 RNF181 RNF187 RNF19B RNF44 RNPS1 RPA2 RPA3 RPF2 RPGRIP1 RPL10L RPL11 RPL12 RPL14 RPL19 RPL23 RPL23A RPL24 RPL26 RPL26L1 RPL27 RPL36A RPL37 RPL38 RPL39 RPL39L RPL3L RPL8 RPLP1 RPLP2 RPN1 RPP21 RPP25 RPP38 RPP40 RPS10 RPS14 RPS15 RPS16 RPS17 RPS18 RPS2 RPS23 RPS24 RPS3 RPS6KA1 RPS6KL1 RPSA RPSA2 RPUSD1 RPUSD2 RPUSD3 RRAD RRAS2 RRM2B RRP1 RRP12 RRP9 RRS1 RSKR RSL1D1 RSL24D1 RTBDN RTN4IP1 RTP3 RTRAF RUVBL1 RYR1 S100P SAMM50 SAP18 SAR1B SAT1 SBDS SCN4A SCNN1A SDCBP SDHAF3 SDHB SDS SEC14L5 SEC61G SEC63 SEH1L SEMA4C SEMA6A SENP2 SENP8 SEPHS1 SEPHS2 SERBP1 SERPINB9 SERPINE1 SESN1 SESN2 SET SEZ6 SF3A3 SFT2D1 SFTPD SGK3 SH2B2 SH2B3 SH2D3A SH2D5 SHC3 SHCBP1L SHISA5 SHISAL2A SHOC1 SHOX SHPK SIAH1 SIGIRR SIGLEC11 SIRT1 SKA3 SLC12A3 SLC16A10 SLC16A3 SLC16A9 SLC17A7 SLC23A2 SLC25A16 SLC25A19 SLC25A29 SLC25A3 SLC25A33 SLC25A35 SLC25A39 SLC25A42 SLC25A44 SLC25A47 SLC25A5 SLC27A4 SLC2A1 SLC2A5 SLC30A2 SLC32A1 SLC35B1 SLC35F2 SLC35F6 SLC39A1 SLC39A10 SLC45A4 SLC47A1 SLC4A11 SLC52A1 SLC52A2 SLC52A3 SLC5A5 SLC5A6 SLC60A2 SLC66A2 SLC66A3 SLC67A1 SLC68A1 SLC6A3 SLC6A6 SLC6A8 SLC7A3 SLC8A2 SLC8B1 SLC9A1 SLCO4A1 SLCO4C1 SLCO5A1 SLIRP SLX1B SLX9 SMAGP SMIM12 SMN2 SNCB SND1 SNF8 SNRPA SNRPA1 SNRPB SNRPC SNRPD1 SNRPD3 SNRPF SNRPG SNTG2 SNU13 SNW1 SNX2 SNX24 SNX5 SNX8 SOCS4 SOD1 SOWAHD SOX13 SOX15 SOX2 SP8 SPAG5 SPATA22 SPATA31A1 SPATA31A3 SPATS1 SPC25 SPDYE5 SPDYE6 SPECC1 SPHK1 SPIC SPINK2 SPINT1 SPMAP2 SPMIP9 SPSB2 SPTLC2 SPZ1 SREBF1 SRM SRMS SRRD SSB SSBP1 SSU72 SSX2 ST8SIA5 ST8SIA6 STAG3 STAR STC2 STEAP1 STIL STIP1 STK10 STK35 STMN1 STOM STOML2 STRBP SUCLA2 SUGT1 SULT1A3 SULT4A1 SUN3 SUPV3L1 SURF2 SURF6 SUSD2 SUSD3 SV2C SWSAP1 SYAP1 SYCP2L SYCP3 SYN2 SYN3 SYNGR3 SYT12 SYT2 SYT3 TACO1 TAF12 TAF13 TAF4B TAF6 TAF7L TAF9 TAGLN2 TALDO1 TARS1 TBC1D23 TBC1D7 TBCD TBK1 TBL3 TBPL2 TCEA1 TCERG1L TCF15 TCF7 TCL1A TCL1B TCOF1 TCP1 TDRD1 TDRD10 TDRD6 TDRD9 TDRKH TEAD4 TEC TEFM TENT5B TERF1 TERT TET1 TEX11 TEX13B TEX14 TEX19 TFAP2C TFB1M TFB2M TFCP2L1 TFDP2 TFIP11 TGM7 TGS1 THEMIS2 THOC3 THOC5 THOC6 TICRR TIGAR TIMCC TIMM10 TIMM13 TIMM17A TIMM22 TIMM44 TIMM50 TIMM8A TIMM9 TIMP4 TIPIN TJP2 TKT TLCD1 TM4SF19 TMA16 TMC1 TMC7 TMEM154 TMEM160 TMEM171 TMEM183A TMEM201 TMEM208 TMEM220 TMEM31 TMEM52 TMEM53 TMEM70 TMEM74 TMX1 TMX2 TNFRSF8 TNFSF9 TNK2 TNNT1 TOMM22 TOMM40 TOMM7 TOP1MT TPCN2 TPD52 TPI1 TPO TPRX1 TPST2 TRABD TRAPPC5 TRIAP1 TRIB1 TRIB3 TRIM14 TRIM16 TRIM28 TRIM43 TRIM49 TRIM49D2 TRIM51 TRIM54 TRIM58 TRIM60 TRIM61 TRIM65 TRIML2 TRMT1 TRMT61A TRNP1 TRPM2 TRPM6 TSACC TSBP1 TSFM TSGA10IP TSKS TSLIG1 TSLIG2 TSPAN33 TTC1 TTC19 TTC27 TTC4 TTF1 TTLL12 TTLL4 TUBA1C TUBA3D TUBA3E TUFM TULP2 TXN TXNDC12 TXNL4A TXNRD1 TYW3 UACA UBA52 UBALD2 UBAP2 UBASH3B UBE2C UBE2D2 UBE2G1 UBE2O UBE2Q2 UBE2S UBE2T UBIAD1 UBN2 UBQLN1 UBTD1 UBXN8 UCHL3 UGP2 UGT3A2 ULBP1 ULBP2 UMODL1 UMPS UNC13A UNG UPP1 UQCRB UQCRH UQCRHL USO1 USP18 USP28 USP29 USP32 USP36 USP44 USP48 USP6 UTF1 UTP11 UTP14A UTP15 UTP18 UTP4 UTP6 UTS2R UXS1 VARS1 VAT1 VCY VDAC2 VDAC3 VENTX VGF VPS25 VPS37B VRK1 VSIG10 VSNL1 WARS1 WASL WDHD1 WDR12 WDR25 WDR36 WDR4 WDR43 WDR44 WDR46 WDR5 WDR53 WDR55 WDR62 WDR74 WDR75 WDR87 WDR97 WIPF3 WNT3 WRAP73 XBP1 XRCC6 YARS1 YIF1B YIPF4 YJU2 YRDC YTHDF2 YWHAH ZAN ZAR1 ZBTB2 ZBTB3 ZBTB32 ZC3HAV1 ZCCHC17 ZCCHC9 ZDHHC19 ZFAND6 ZFP42 ZFP57 ZGRF1 ZMAT2 ZMYND19 ZMYND8 ZNF100 ZNF101 ZNF138 ZNF157 ZNF165 ZNF208 ZNF215 ZNF232 ZNF256 ZNF257 ZNF263 ZNF273 ZNF277 ZNF296 ZNF335 ZNF394 ZNF398 ZNF442 ZNF483 ZNF485 ZNF486 ZNF490 ZNF492 ZNF525 ZNF534 ZNF541 ZNF560 ZNF563 ZNF57 ZNF572 ZNF578 ZNF581 ZNF586 ZNF589 ZNF593 ZNF600 ZNF622 ZNF675 ZNF676 ZNF682 ZNF684 ZNF695 ZNF696 ZNF716 ZNF808 ZNF814 ZNF875 ZNF878 ZNF90 ZNF92 ZNF98 ZNHIT1 ZNHIT3 ZSCAN10 ZSCAN2 ZSCAN4 ZSWIM3 ZYG11A ZYX

Column: NIHMS977848-supplement-6.xlsx-PureEmbryonal_to_NonSemOREmbry-Unnamed_11
Caption: we defined a ranked series of miRNAs that distinguish seminoma, EC, and other NSGCTs (**Table S5**)
Genes (1877): AADAT ABAT ABCC6 ABCC9 ABHD4 ABHD8 ABI2 ABL1 ACADSB ACAP3 ACBD5 ACKR3 ACOX2 ACTA1 ACTC1 ACVR2A ACY3 ADAMTS1 ADAMTS18 ADAMTS19 ADAMTS3 ADAMTS6 ADAMTS7 ADAMTS8 ADAMTS9 ADCY2 ADCY5 ADCY6 ADCY8 ADD1 ADGRB2 ADGRF4 ADGRL3 ADH6 ADRA1A ADRB3 ADSS1 AFDN AFP AGPAT3 AGPAT4 AGR2 AGRN AGT AGXT AHDC1 AHNAK AHSG AJM1 AJUBA AK3 AK9 AKAP13 AKAP19 AKAP6 AKR1D1 ALCAM ALDH3B2 ALDH5A1 ALDOB ALK ALPI ALPK2 ALPK3 ALX1 AMBP AMOT AMOTL1 ANG ANGPT2 ANKAR ANKMY1 ANKMY2 ANKRD1 ANKRD36 ANKRD50 ANKRD52 ANKRD6 ANKS1B ANKS4B ANO8 ANOS1 ANPEP ANTXR1 ANXA9 APCDD1 APCDD1L APH1A APOA4 APOBEC2 APOLD1 APOM APPBP2 APPL2 ARB2A ARHGAP21 ARHGAP24 ARHGAP28 ARHGAP35 ARHGAP6 ARHGEF10L ARHGEF17 ARHGEF2 ARHGEF4 ARID1A ARL10 ARL14 ARMCX3 ARMCX6 ARNT2 ARSB ARSJ ASAP2 ASB13 ASB16 ASB8 ASCL4 ASGR1 ASXL1 ATAT1 ATF6B ATF7 ATN1 ATOH7 ATOSA ATP10B ATP13A4 ATP1A2 ATP1B1 ATP2B2 ATP9A ATXN3L ATXN7L3B AUTS2 AZI2 B3GALNT1 B3GALT1 B3GAT2 B3GNT8 B3GNT9 BAHCC1 BAZ1A BAZ2B BBS1 BBS10 BBS5 BCAM BCAR3 BCAS1 BCAT2 BCHE BCKDHB BCL2L2 BCL7C BCO1 BCORL1 BDKRB2 BIVM BLOC1S6 BLTP1 BMF BMP1 BMP2 BMP3 BMP4 BMP5 BMP7 BMPER BRINP3 BRSK1 BTBD19 BTBD2 BTBD3 BTBD9 C10orf71 C14orf132 C15orf62 C17orf100 C17orf78 C19orf12 C1QL4 C1QTNF3 C1QTNF7 C1RL C1orf116 C1orf198 C1orf21 C20orf204 C20orf96 C21orf58 C22orf15 C2CD2 C2CD3 C2orf72 C3orf18 C3orf62 C4orf36 C5 C5orf24 C6orf120 CA11 CA14 CABLES2 CACNA1C CACNA1D CACNA1G CADM1 CADM4 CALML4 CAMK2A CAMK2D CAMKK2 CAP2 CAPN1 CAPN13 CAPN14 CAPN6 CAPN7 CAPN8 CAPN9 CARD8 CARF CASK CASP12 CBLB CBLN2 CBX5 CCBE1 CCDC102A CCDC122 CCDC14 CCDC142 CCDC148 CCDC149 CCDC154 CCDC177 CCDC183 CCDC191 CCDC30 CCDC40 CCDC68 CCDC85A CCDC92 CCL15 CCND1 CCND2 CCNG2 CD1A CD99L2 CDC14A CDC20B CDC42EP3 CDC50A CDH12 CDH13 CDH17 CDH20 CDH22 CDH24 CDH6 CDHR2 CDHR3 CDHR5 CDK19 CDK2 CEACAM5 CELF2 CELSR1 CEP162 CEP290 CEP295 CEP68 CERK CERS6 CFAP44 CFC1B CFL2 CFTR CGB7 CHD7 CHD9 CHN1 CHRM2 CHRM3 CHRNG CHST9 CIC CITED2 CIZ1 CKAP4 CLASP1 CLCF1 CLDN18 CLDN19 CLDN2 CLHC1 CLIC6 CLIP2 CLIP4 CLSTN3 CLUL1 CLVS2 CLXN CMTM5 CNIH3 CNKSR3 CNN2 CNN3 CNP CNTN3 CNTN5 CNTN6 CNTNAP1 CNTNAP4 CNTRL COBLL1 COL13A1 COL18A1 COL19A1 COL21A1 COL23A1 COL24A1 COL27A1 COL2A1 COL4A1 COL4A2 COL4A5 COL4A6 COL5A2 COL9A2 COLEC12 COLGALT2 COLQ COQ8B CPA6 CPED1 CPLANE1 CPS1 CPZ CRABP2 CRACD CRACR2B CRB2 CREB3L3 CREBZF CROT CRTC3 CRX CSAD CSGALNACT2 CSMD3 CSNK1G1 CSPG4 CSRNP3 CST4 CSTPP1 CTDSP1 CTDSP2 CTF1 CTNNB1 CTSE CTTNBP2 CUBN CUEDC1 CUEDC2 CUL5 CUL7 CUL9 CXCL14 CXCL6 CXXC4 CYP26A1 CYP26B1 CYP2J2 CYP2W1 CYP3A5 CYP4A11 CYP4F3 CYP4X1 CYTL1 D2HGDH DACH2 DACT3 DBH DBN1 DCAF5 DCAKD DCBLD2 DCDC2 DCHS1 DCLK2 DCX DDAH2 DDHD2 DDR1 DDR2 DENND11 DENND2A DENND5B DENND6A DGKB DHFR2 DIO1 DIO3 DIP2A DIP2C DIPK2A DIRAS2 DISP1 DKK1 DLL1 DLX5 DMPK DNAJC22 DNM1 DOCK1 DOK4 DOK6 DPP10 DSCAM DTX3 DTX4 DUOX2 DUSP19 DUSP6 DVL3 DYNLT5 DYRK2 DZIP1 DZIP1L DZIP3 EBF2 EBF4 EDAR EDNRA EDNRB EEF1AKMT3 EEPD1 EFCAB7 EFEMP2 EFHC1 EFNA1 EFNA5 EFNB1 EFNB3 EFS EGF EGFR EHBP1 EHD3 EHF EID1 ELAC1 ELOVL2 EME2 EMILIN3 EML1 EMP1 EMP2 ENAM ENC1 ENKUR ENPEP ENPP7 ENTPD3 ENTPD5 ENTREP3 EOGT EPC1 EPHA3 EPHA4 EPHB2 EPHB3 EPHX2 EPM2AIP1 EPS8L3 EPX ERBB2 ERGIC1 ERP27 ESPNL ESRRG ETAA1 ETS2 EVC EXD2 EXD3 EXOC3L4 EXT1 EXTL2 EYA1 EYA2 F10 F2RL2 F7 FAAH2 FABP1 FABP7 FADS1 FAHD1 FAM111A FAM111B FAM114A1 FAM120B FAM131A FAM131C FAM13A FAM161B FAM167A FAM171A1 FAM171A2 FAM171B FAM174B FAM181B FAM217B FAM227B FAM3D FAM89A FAM8A1 FANCF FANCL FARP1 FARP2 FAT3 FAT4 FAXDC2 FBLN7 FBN2 FBN3 FBXL2 FBXO17 FBXO3 FBXW8 FCER1A FER1L5 FERMT2 FGB FGF13 FGF9 FGFBP3 FGFRL1 FGG FHOD3 FIZ1 FKBP10 FKBP7 FKBP9 FLRT1 FLRT2 FLRT3 FLT1 FMO4 FMOD FN1 FNDC3A FNDC5 FOLR1 FOXA1 FOXA2 FOXC1 FOXD2 FOXD4 FOXF1 FOXF2 FOXI1 FOXJ2 FOXL1 FOXO1 FOXP2 FOXP4 FOXQ1 FPGT FRAS1 FREM1 FREM2 FRMD4A FRRS1 FRY FRZB FSCN2 FSD1L FST FSTL1 FSTL5 FTCD FUT2 FUT9 FYB2 FYTTD1 FZD1 FZD2 FZD4 FZD7 GAB2 GABRP GAD1 GADL1 GAL3ST3 GALC GALNT11 GALNT4 GALNT5 GAS1 GAS2 GATA3 GATA6 GATAD2B GCK GCNT4 GDAP1 GDF6 GET1 GGPS1 GHR GJB1 GLI3 GLIS1 GLP2R GLT8D1 GLYATL1 GLYATL2 GNAS GNB3 GNG2 GNPAT GNPDA2 GNRH2 GNS GOLGA2 GOLM2 GORASP1 GP2 GPC6 GPD1 GPD1L GPD2 GPER1 GPR135 GPR137C GPR161 GPR162 GPR20 GPR21 GPR35 GPR39 GPRASP1 GPRIN2 GPSM1 GPSM2 GPT GPX8 GREB1L GRHL2 GRIK1 GRIN2B GRK1 GRM1 GRM3 GRM7 GRP GRPR GSC GSK3B GTF2IRD1 GTF2IRD2 GTF2IRD2B GUCY1A1 GUCY1A2 GULP1 H1-0 HAAO HABP2 HAL HAND2 HAPLN1 HAPLN4 HAS2 HCN1 HCN3 HCRTR1 HDGF HECTD2 HECTD4 HECW1 HEPH HERPUD2 HES1 HEY1 HGD HGSNAT HHAT HHIP HHLA2 HIF3A HIVEP1 HLCS HLX HMCN1 HMGA2 HMGCLL1 HMGCS2 HNF1A HNF1B HNRNPUL1 HOGA1 HOMEZ HOOK2 HOXA10 HOXB5 HOXB6 HOXC4 HOXD10 HOXD11 HPGD HPN HPX HRC HS2ST1 HS3ST3B1 HSD17B14 HSD17B2 HSF2 HTR1E HTR2A HUNK IAPP ICA1L ID2 IDH2 IDS IFT140 IFT46 IFT54 IFT80 IFT81 IGDCC4 IGFALS IGFBP5 IGSF21 IGSF5 IGSF9 IKZF2 IL11RA IL17RC IL17RE IL36RN ING4 INKA1 INPPL1 INS-IGF2 INSC INSRR IP6K1 IP6K3 IQCN IQSEC1 IQSEC3 IRAG2 IRS1 IRX3 IRX5 ISL1 ISM1 ISOC1 ISX ITGA5 ITGA8 ITGB6 ITGB8 ITIH2 ITIH5 ITPKB ITPRID2 IVNS1ABP JAKMIP2 JPH2 JRKL KALRN KANK1 KANK2 KANK4 KATNIP KAZALD1 KBTBD11 KCNA1 KCNAB3 KCNF1 KCNJ16 KCNJ2 KCNJ3 KCNK2 KCNMB2 KCNRG KCTD11 KCTD18 KCTD20 KCTD3 KDM6B KHDRBS2 KHNYN KIAA0753 KIAA0825 KIAA1328 KIAA1614 KIDINS220 KIF26B KIFAP3 KITLG KL KLC4 KLF12 KLF7 KLHDC1 KLHDC10 KLHDC7A KLHDC8B KLHL13 KLHL14 KLHL20 KLHL22 KLHL23 KLHL26 KLHL30 KLHL31 KLHL38 KLHL41 KLHL42 KLHL5 KLHL8 KLHL9 KMT2E KRCC1 KRT17 KRT19 KRT222 KRT5 KY LAMB2 LANCL1 LBH LBX2 LCN2 LGI2 LGR5 LHFPL2 LIFR LIN52 LINGO2 LIX1 LMBRD1 LMNTD1 LMO3 LMO7 LMOD2 LMTK1 LMX1A LNP1 LNPK LOX LOXL4 LPA LPGAT1 LRATD1 LRIG3 LRP1 LRP12 LRP2 LRP5 LRRC1 LRRC17 LRRC24 LRRC49 LRRC7 LRRIQ1 LRRK2 LRRN1 LSAMP LTBP1 LTBP3 LURAP1L LUZP2 LY6G6D LYPD6 LYPD6B LYRM2 LYRM9 LZTFL1 LZTR1 LZTS2 MAB21L1 MAB21L2 MAB21L4 MACIR MACROH2A1 MACROH2A2 MAF MAGED1 MAGED4B MAGEF1 MAGEH1 MAGI3 MAML2 MAML3 MAMSTR MAN1A1 MAN2A2 MANEA MAP3K13 MAP3K20 MAP4K4 MAP4K5 MAP7D1 MAPK10 MAPK14 MAPK8IP3 MARCKS MARK4 MARVELD1 MASP1 MAST4 MATCAP2 MATN3 MB MBD5 MBTPS1 MCC MCF2L MEAK7 MECOM MED12 MEGF6 MEGF8 MEGF9 MEIS1 MEIS2 MEP1A METTL24 MEX3A MEX3B MFAP2 MGAT5 MIA2 MIB1 MICALL2 MINDY1 MIPOL1 MISP MLLT3 MMAA MME MMP10 MMP13 MMP14 MMP16 MMUT MNS1 MOAP1 MON2 MORN4 MPPED1 MPZL1 MPZL3 MRC2 MRTFB MSANTD4 MSI1 MSL1 MST1 MSTN MSX1 MTERF2 MTHFD2L MTMR11 MTSS2 MTTP MUC17 MUC2 MUC6 MVB12B MXRA8 MYBPH MYEF2 MYH6 MYL3 MYL4 MYL7 MYLK4 MYO15B MYO18A MYO3B MYO6 MYOCD MYORG MYRF MZF1 NAA40 NAALAD2 NAALADL2 NAB1 NAB2 NABP2 NADK2 NAT2 NAT8 NAV2 NBEA NBPF1 NBPF10 NBPF14 NBPF15 NBPF9 NCK2 NCKAP5 NCOA6 NCS1 NDN NDNF NDRG2 NEBL NECTIN3 NEDD9 NEO1 NET1 NEU4 NFASC NFATC4 NGF NHERF4 NHS NICN1 NID1 NID2 NINL NISCH NKAIN2 NLGN3 NME4 NME7 NME9 NOL4L NOTCH2 NOTCH3 NOTCH4 NOTUM NOXA1 NPC1L1 NPHP1 NPHP3 NPNT NPR2 NPR3 NPY NR0B2 NR2C2 NR2F1 NREP NRG2 NRIP1 NRIP2 NRM NRP1 NRP2 NRXN1 NSUN3 NT5C2 NT5DC2 NTF3 NTF4 NTM NTN1 NTN3 NTN5 NTS NUDT17 NUDT6 NUMA1 NUTM2A NUTM2D NWD2 NXN NXPH1 NXPH4 NYNRIN OBSCN OBSL1 OCA2 OGG1 OLFM4 OLFML2A OLFML3 OPCML OPHN1 ORAI2 ORAI3 OSBP2 OSR1 OTX1 OXER1 OXR1 P2RY1 P3H2 P3H3 P3H4 PABPC4L PACS2 PAM PAMR1 PAPPA2 PAPSS1 PARD3B PARD6G PAX7 PAX9 PBLD PBRM1 PBX2 PCBP4 PCDH10 PCDH18 PCDH20 PCDH7 PCDH8 PCDHA8 PCDHB10 PCDHB11 PCDHB13 PCDHB14 PCDHB2 PCDHB5 PCDHB6 PCDHB8 PCED1A PCIF1 PCK1 PCLAF PCNX4 PCOLCE PCP4 PCSK2 PDE10A PDE11A PDE3A PDE4D PDE5A PDE9A PDGFC PDGFD PDGFRB PDK2 PDLIM7 PDX1 PDZK1 PDZRN3 PFKM PGA3 PGA5 PGAP1 PGBD1 PGCKA1 PHC2 PHEX PHF10 PHF21A PHKB PHLDB2 PIBF1 PIEZO2 PIGC PIGM PIGR PIGZ PIK3C2B PIK3C2G PIK3R1 PIK3R2 PIP4K2B PITX1 PITX2 PKD1 PKDCC PKHD1 PKNOX2 PKP4 PLA2G12B PLAGL1 PLAGL2 PLCB1 PLCE1 PLCG1 PLCH1 PLCL1 PLCL2 PLEKHA6 PLEKHG2 PLEKHG3 PLEKHG7 PLEKHH2 PLEKHM3 PLK2 PLPPR1 PLPPR5 PLSCR3 PLXNA1 PLXNA2 PLXNA3 PLXNB1 PM20D2 POC1B POFUT2 POFUT4 POGK POGLUT3 POGZ PON2 POU2AF3 PPA2 PPARA PPARGC1A PPFIBP1 PPFIBP2 PPP1R3D PPP1R3E PPP3CA PRDM11 PRDM16 PRDM5 PRDM6 PREPL PRICKLE2 PRICKLE4 PRIMPOL PRKAA2 PRKACB PRKAG1 PRKCE PRKD1 PRKD3 PRKG1 PRKG2 PRLR PROM2 PROSER3 PROX1 PRR15L PRR16 PRR18 PRR3 PRR4 PRRG2 PRRT1 PRRT2 PRSS1 PRTFDC1 PRTG PSCA PTCHD4 PTGDR2 PTGER1 PTGR3 PTHLH PTK6 PTMS PTN PTPN13 PTPN21 PTPRK PTPRM PTPRT PTX3 PURG PXK PXYLP1 RAB17 RAB22A RAB25 RAB27B RAB38 RAB4A RAB5B RABGAP1 RABL2A RABL2B RABL3 RAI1 RALGDS RALGPS1 RAPGEFL1 RARA RARB RARG RASEF RASL10B RASSF10 RASSF6 RASSF9 RB1 RBBP8NL RBFOX2 RBL2 RBM20 RBM4B RBM5 RBMS1 RBP3 RBSN RD3 REG4 RELN REPIN1 RFLNA RFTN2 RFX6 RFXAP RGL2 RGMB RGN RGS12 RGS13 RGS5 RGS6 RGS9BP RHOB RHOBTB1 RHOBTB3 RHOU RILPL1 RIPK1 RIPOR1 RIPOR2 RIT1 RNASEL RND3 RNF103 RNF112 RNF123 RNF128 RNF144A RNF145 RNF146 RNF152 RNF169 RNF170 RNF208 RO60 ROBO1 ROBO2 ROR1 ROR2 RORA RPGRIP1L RPH3AL RPS6KA3 RSPO2 RSPO3 RTL5 RTL6 RTL8B RTL8C RTN4 RUFY2 RWDD2B RXRA S1PR3 SALL1 SAMD10 SAMD11 SAMD14 SAMD5 SANBR SARDH SARM1 SATB1 SATB2 SAXO2 SBF2 SCAI SCARA3 SCARF2 SCGN SCMH1 SCN2B SCN4B SCN7A SCRN3 SCTR SCUBE3 SCYL3 SDC1 SDC3 SDK1 SEC16B SELENBP1 SELENOP SEMA3D SEMA3E SEMA3F SEMA3G SEMA4F SEMA4G SEMA5A SEMA5B SEMA6D SENP7 SERINC2 SERPINA10 SERPINA6 SERPINI1 SERTAD2 SETBP1 SETD5 SETMAR SFRP1 SFT2D3 SFTA2 SGCA SGCE SGCZ SGK2 SGPP1 SH3BGRL2 SH3BP5 SH3D19 SH3YL1 SHANK2 SHH SHISA2 SHISA6 SHOX2 SHROOM1 SHROOM4 SHTN1 SIK2 SIPA1L3 SIX5 SLC10A7 SLC13A2 SLC15A2 SLC17A4 SLC1A1 SLC22A17 SLC22A2 SLC22A3 SLC22A5 SLC22A7 SLC22A8 SLC23A1 SLC23A3 SLC26A1 SLC26A2 SLC29A4 SLC2A10 SLC2A4RG SLC30A10 SLC30A9 SLC34A3 SLC35D1 SLC35E2B SLC38A11 SLC38A3 SLC38A4 SLC39A2 SLC39A5 SLC39A6 SLC39A9 SLC3A1 SLC40A1 SLC44A3 SLC44A4 SLC44A5 SLC46A1 SLC4A4 SLC5A3 SLC5A9 SLC6A15 SLC6A4 SLC7A9 SLC9B2 SLCO1C1 SLIT3 SLITRK3 SLITRK6 SMAD9 SMARCA1 SMARCC2 SMARCD3 SMIM24 SMO SMPX SMTNL2 SMYD1 SNCA SNCAIP SNTB1 SNURF SNX1 SNX19 SORBS2 SORCS3 SORD SOS1 SOSTDC1 SOWAHA SOX11 SOX12 SOX5 SOX6 SP3 SPAG16 SPAG17 SPART SPATA20 SPATS2L SPDEF SPEF2 SPEG SPHK2 SPIN2A SPIN2B SPINK1 SPOCK3 SPOP SPOPL SPTLC3 SPTSSB SPX SRC SRGAP3 SRSF12 SSBP2 SSH1 SSTR5 ST3GAL1 ST6GAL2 ST6GALNAC5 ST8SIA1 ST8SIA2 STAP2 STAT2 STC1 STK3 STK38 STON1 STOX1 STRA6 STX19 STX6 STXBP4 SUCLG2 SUFU SULT1B1 SULT1C2 SULT1C4 SULT1E1 SUMF1 SUN2 SUOX SVIL SYDE1 SYNE3 SYNE4 SYNGAP1 SYNGR1 SYNJ2 SYT10 SYT4 SYT9 SYTL5 TAFA1 TANC1 TANK TAS2R10 TAS2R14 TAS2R19 TAS2R20 TAS2R31 TAS2R50 TATDN2 TBC1D19 TBC1D32 TBC1D9 TBL1X TBL2 TBX15 TBX2 TBX3 TCAF1 TCEA3 TCF12 TCF4 TCF7L1 TCF7L2 TCP11L2 TCTN1 TCTN2 TEAD1 TEAD3 TECTA TENM2 TENM4 TENT5A TEP1 TET2 TGFB2 THBS3 THPO THRB THSD4 THTPA TIA1 TINF2 TIPARP TLCD4 TLCD5 TLE5 TLL1 TM4SF18 TM4SF20 TM4SF4 TM7SF2 TMC4 TMEM100 TMEM106C TMEM107 TMEM131 TMEM14A TMEM169 TMEM17 TMEM170B TMEM178A TMEM182 TMEM198 TMEM216 TMEM240 TMEM253 TMEM260 TMEM263 TMEM59L TMEM79 TMEM88 TMEM98 TMLHE TMPRSS13 TMPRSS2 TMTC2 TNC TNFRSF11A TNFRSF19 TNFSF15 TNIK TNN TNNC1 TNNI1 TNNT2 TNPO2 TNS2 TOM1L1 TOP2B TOX3 TP53BP1 TP53BP2 TP53I11 TP53I3 TP53INP1 TP63 TPPP3 TRAPPC9 TRIB2 TRIL TRIM3 TRIM5 TRIM62 TRIM67 TRIO TRMT10B TRO TRPC1 TRPC4 TRPC6 TRPM5 TRPV6 TSKU TSPAN1 TSPAN11 TSPAN14 TSPAN2 TSPAN3 TSPAN8 TSPOAP1 TSPYL4 TTC13 TTC14 TTC23 TTC28 TTC3 TTC33 TTC38 TTC9 TTLL3 TTN TTR TUB TUBB1 TUBGCP6 TUG1 TULP4 TWSG1 TXNDC16 UBE2E3 UBE2J1 UBOX5 UBQLN2 UGT8 UHRF2 UNC13C UNC5C UNC5CL UPK1B UPK2 UPK3A USH1C USH2A USP21 USP3 USP30 USP4 USP40 USP47 UTRN VANGL1 VANGL2 VASN VAX2 VCAN VEGFA VEPH1 VEZF1 VEZT VGLL1 VGLL4 VHL VIL1 VILL VIPR2 VLDLR VPS13B VPS37D VPS39 VPS45 VPS9D1 VSTM2L VTCN1 VWA7 WASF1 WDPCP WDR17 WDR19 WDR31 WDR35 WDR37 WDR5B WDR86 WEE2 WFIKKN1 WIF1 WLS WNT11 WNT4 WNT5A XKR5 XPNPEP2 XXYLT1 YAF2 YAP1 YPEL1 ZBED3 ZBTB12 ZBTB22 ZBTB38 ZBTB4 ZBTB41 ZBTB47 ZBTB7B ZBTB8A ZC3H12B ZC3H6 ZC4H2 ZCCHC12 ZCCHC18 ZCCHC3 ZDHHC2 ZDHHC21 ZDHHC8 ZFAND3 ZFHX3 ZFP14 ZFP62 ZFP90 ZFTA ZHX2 ZKSCAN7 ZMIZ1 ZMYND11 ZNF112 ZNF133 ZNF135 ZNF148 ZNF154 ZNF155 ZNF181 ZNF184 ZNF197 ZNF214 ZNF219 ZNF223 ZNF224 ZNF230 ZNF24 ZNF248 ZNF251 ZNF280D ZNF302 ZNF319 ZNF322 ZNF333 ZNF33A ZNF362 ZNF396 ZNF404 ZNF41 ZNF415 ZNF423 ZNF425 ZNF436 ZNF439 ZNF446 ZNF45 ZNF467 ZNF491 ZNF497 ZNF503 ZNF512 ZNF512B ZNF518B ZNF536 ZNF568 ZNF583 ZNF584 ZNF599 ZNF606 ZNF608 ZNF615 ZNF621 ZNF624 ZNF627 ZNF629 ZNF660 ZNF664 ZNF671 ZNF70 ZNF703 ZNF711 ZNF740 ZNF774 ZNF785 ZNF792 ZNF827 ZNF843 ZNF846 ZNF853 ZNF862 ZSCAN12 ZSCAN18 ZSCAN23 ZSCAN26 ZSCAN30 ZSWIM6 ZSWIM8
